Gene lists read by software from the paper's tables and supplementary files (Rummagene). Names were converted to human gene symbols, whatever the organism studied; row order is not kept.

Genes (1361): A2M ABCC4 ACKR1 ACKR3 ACO1 ACTA1 ACTG1 ACVR1B ACVR1C ACVR2A ACVR2B ACVRL1 ADA2 ADAR ADCYAP1R1 ADIPOQ ADIPOR1 ADIPOR2 ADM ADM2 ADRB1 ADRB2 ADRM1 AEN AGER AGRP AGT AGTR1 AGTR2 AHNAK AIMP1 AKT1 AKT2 AKT3 ALB AMBN AMELX AMH AMHR2 ANGPT1 ANGPT4 ANGPTL1 ANGPTL2 ANGPTL3 ANGPTL4 ANGPTL5 ANGPTL6 ANGPTL7 ANOS1 ANXA6 AP3B1 APLN APLNR APOBEC3A APOBEC3C APOBEC3F APOBEC3G APOBEC3H APOD APOH APOM AQP9 AR ARAF AREG ARG2 ARRB1 ARTN AVP AVPR1A AVPR1B AVPR2 AZGP1 AZU1 B2M BACH2 BCL10 BCL3 BDNF BECN1 BID BIRC5 BLNK BMP1 BMP10 BMP15 BMP2 BMP3 BMP4 BMP5 BMP6 BMP7 BMP8A BMP8B BMPR1A BMPR1B BMPR2 BPHL BPI BPIFA1 BPIFA2 BPIFA3 BPIFB1 BPIFB2 BPIFB3 BPIFB4 BPIFB6 BPIFC BRAF BRD8 BST2 BTC BTK C3 C3AR1 C5 C5AR1 C5AR2 C8G CACYBP CALCA CALCB CALCR CALCRL CALR CAMP CANX CARD11 CASP3 CAT CBL CBLB CBLC CCK CCL1 CCL11 CCL13 CCL14 CCL15 CCL16 CCL17 CCL18 CCL19 CCL2 CCL20 CCL21 CCL22 CCL23 CCL24 CCL25 CCL26 CCL27 CCL28 CCL3 CCL3L1 CCL3L3 CCL4 CCL4L1 CCL4L2 CCL5 CCL7 CCL8 CCN1 CCN2 CCR1 CCR10 CCR3 CCR4 CCR5 CCR6 CCR7 CCR8 CCR9 CCRL2 CD14 CD19 CD1A CD1B CD1C CD1D CD1E CD209 CD22 CD244 CD247 CD28 CD320 CD3D CD3E CD3G CD4 CD40 CD40LG CD48 CD70 CD72 CD74 CD79A CD79B CD81 CD86 CD8A CD8B CDC42 CDH1 CDK4 CDNF CELA1 CER1 CETP CGA CGB1 CGB2 CGB5 CGB7 CGB8 CHGA CHGB CHIT1 CHP2 CHUK CIITA CKLF CLCF1 CLDN4 CLEC11A CLEC4M CMA1 CMKLR1 CMTM1 CMTM2 CMTM3 CMTM4 CMTM5 CMTM6 CMTM7 CMTM8 CNTF CNTFR COLEC10 COLEC12 CORT CR2 CRABP1 CRABP2 CREB1 CRH CRHR1 CRHR2 CRIM1 CRIPTO CRIPTO3 CRLF1 CRLF2 CRLF3 CRP CSF1 CSF1R CSF2 CSF2RA CSF2RB CSF3 CSF3R CSH1 CSH2 CSHL1 CSK CSPG5 CSRP1 CST4 CTF1 CTLA4 CTSB CTSE CTSG CTSL CTSS CX3CL1 CX3CR1 CXCL1 CXCL10 CXCL11 CXCL12 CXCL13 CXCL14 CXCL16 CXCL17 CXCL2 CXCL3 CXCL5 CXCL6 CXCL8 CXCL9 CXCR2 CXCR3 CXCR4 CXCR5 CXCR6 CYBB CYLD CYSLTR1 CYSLTR2 DAXX DCD DCK DDX17 DEFA1 DEFA3 DEFA4 DEFA5 DEFA6 DEFB1 DEFB103A DEFB103B DEFB104A DEFB104B DEFB105A DEFB105B DEFB106A DEFB106B DEFB107A DEFB107B DEFB108B DEFB110 DEFB112 DEFB113 DEFB114 DEFB115 DEFB116 DEFB118 DEFB119 DEFB121 DEFB123 DEFB124 DEFB125 DEFB126 DEFB127 DEFB128 DEFB129 DEFB130A DEFB131A DEFB132 DEFB134 DEFB136 DEFB4B DES DHX58 DKK1 DLL4 DMBT1 DUOX1 DUOX2 EBI3 ECD ECPAS EDN1 EDN2 EDN3 EDNRA EDNRB EED EGF EGFR EIF2AK2 ELANE ELAVL1 ELN ENG EPGN EPO EPOR EPPIN ERAP1 ERAP2 EREG ESM1 ESR1 ESR2 ESRRA ESRRB ESRRG F2R F2RL1 FABP12 FABP2 FABP3 FABP4 FABP5 FABP6 FABP7 FABP9 FAM3B FAM3C FAM3D FAS FASLG FCER1G FCGR2B FCGR3A FCGR3B FCGRT FCN2 FGA FGF1 FGF10 FGF11 FGF12 FGF13 FGF14 FGF16 FGF17 FGF18 FGF19 FGF2 FGF20 FGF21 FGF22 FGF23 FGF3 FGF4 FGF5 FGF6 FGF7 FGF8 FGF9 FGFR1 FGFR2 FGFR3 FGFR4 FGFRL1 FGR FIGNL2 FLT1 FLT3 FLT3LG FLT4 FOS FPR1 FPR2 FSHB FSHR FURIN FYN GAL GALP GALR2 GALR3 GAST GBP2 GCG GCGR GDF1 GDF10 GDF11 GDF15 GDF2 GDF3 GDF5 GDF6 GDF7 GDF9 GDNF GFAP GH1 GH2 GHR GHRH GHRHR GHRL GHSR GIP GIPR GKN1 GLP1R GLP2R GMFB GMFG GNAI1 GNLY GNRH1 GNRH2 GNRHR GPER1 GPHA2 GPHB5 GPI GPR17 GPR32 GPR33 GRAP2 GRB2 GREM1 GREM2 GRK2 GRN GRP GSK3B GUCA2A GZMB HAMP HBEGF HCK HCST HDAC1 HDGF HDGFL3 HFE HGF HJV HLA-A HLA-B HLA-C HLA-DMA HLA-DMB HLA-DOA HLA-DOB HLA-DPA1 HLA-DPB1 HLA-DQA1 HLA-DQA2 HLA-DQB1 HLA-DRA HLA-DRB1 HLA-DRB3 HLA-DRB4 HLA-DRB5 HLA-E HLA-F HLA-G HMGB1 HMOX1 HNF4A HNF4G HRAS HRG HSP90AA1 HSP90AB1 HSPA1A HSPA1B HSPA1L HSPA2 HSPA4 HSPA5 HSPA6 HSPA8 HTN1 HTN3 HTR1A HTR3A HTR3B HTR3C HTR3D HTR3E IAPP ICAM1 ICAM2 ICOS IDO1 IFI30 IFIH1 IFITM1 IFNA1 IFNA10 IFNA13 IFNA14 IFNA16 IFNA17 IFNA2 IFNA21 IFNA4 IFNA5 IFNA6 IFNA7 IFNA8 IFNAR1 IFNAR2 IFNB1 IFNE IFNG IFNGR1 IFNGR2 IFNK IFNL1 IFNL2 IFNL3 IFNLR1 IFNW1 IGF1 IGF1R IGF2 IGF2R IGH IGK IGL IKBKB IKBKE IKBKG IL10 IL10RA IL10RB IL11 IL11RA IL12A IL12B IL12RB1 IL12RB2 IL13 IL13RA1 IL13RA2 IL15 IL15RA IL16 IL17A IL17B IL17C IL17D IL17F IL17RA IL17RB IL17RC IL17RD IL17RE IL18 IL18R1 IL18RAP IL19 IL1A IL1B IL1R1 IL1R2 IL1RAP IL1RN IL2 IL20 IL20RA IL20RB IL21 IL21R IL22 IL22RA1 IL22RA2 IL23A IL23R IL24 IL25 IL26 IL27 IL27RA IL2RA IL2RB IL2RG IL3 IL31 IL31RA IL32 IL33 IL33R IL34 IL36A IL36B IL36G IL36R IL36RN IL37 IL38 IL3RA IL4 IL4R IL5 IL5RA IL6 IL6R IL6ST IL7 IL7R IL9 IL9R ILK INHA INHBA INHBB INHBC INHBE INPP5D INS INS-IGF2 INSL3 INSL4 INSL5 INSL6 INSR IREB2 IRF1 IRF3 IRF5 IRF7 IRF9 ISG15 ISG20 ISG20L2 ITGAL ITGAV ITGB2 ITK JAG1 JAG2 JAK1 JAK2 JUN JUND KCNH2 KDR KIR2DL1 KIR2DL2 KIR2DL3 KIR2DL4 KIR2DL5A KIR2DS1 KIR2DS3 KIR2DS4 KIR2DS5 KIR3DL1 KIR3DL2 KIR3DL3 KITLG KL KLKB1 KLRC1 KLRC2 KLRC3 KLRC4 KLRD1 KLRK1 KNG1 KRAS LACRT LALBA LANCL1 LAT LBP LCK LCN1 LCN10 LCN12 LCN15 LCN2 LCN6 LCN8 LCN9 LCNL1 LCP2 LEAP2 LECT2 LEFTY1 LEFTY2 LEP LEPR LGMN LGR4 LGR5 LGR6 LHB LHCGR LIF LIFR LILRB3 LIMS1 LMBR1 LMBR1L LOC102724971 LOC105379528 LPA LRP1 LRSAM1 LTA LTB LTB4R LTB4R2 LTBP1 LTBP2 LTBP3 LTBP4 LTBR LTF LYN LYZ MALT1 MANF MAP2K1 MAP2K2 MAP3K14 MAP3K8 MAPK1 MAPK14 MAPK3 MAPK8 MAPT MARCO MASP1 MASP2 MAVS MBL2 MC1R MC2R MC3R MC4R MCHR1 MCHR2 MDK MET MIA MICA MICB MIF MLN MLNR MMP12 MMP9 MPL MPO MR1 MSR1 MSTN MTNR1A MTNR1B MUC4 MUC5AC MX1 MX2 MYDGF NAMPT NCK1 NCK2 NCOR2 NCR1 NCR2 NCR3 NDP NDRG1 NEDD4 NENF NEO1 NFAT5 NFATC1 NFATC2 NFATC3 NFATC4 NFKB1 NFKBIA NFKBIB NFKBIE NFKBIZ NFYA NFYB NFYC NGF NGFR NLRX1 NMB NMBR NOD1 NOD2 NODAL NOS1 NOS2 NOX1 NOX3 NOX4 NOX5 NPFF NPPA NPPB NPPC NPR1 NPR3 NPY NR0B1 NR0B2 NR1D1 NR1D2 NR1H2 NR1H3 NR1H4 NR1I2 NR1I3 NR2C1 NR2C2 NR2E1 NR2E3 NR2F1 NR2F2 NR2F6 NR3C1 NR3C2 NR4A1 NR4A2 NR4A3 NR5A1 NR5A2 NR6A1 NRAS NRG1 NRG2 NRG3 NRG4 NRP1 NRP2 NRTN NTF3 NTF4 NTS NUDT6 OAS1 OASL OBP2A OBP2B OGFR OGN OLR1 OPRD1 OPRK1 OPRL1 OPRM1 ORM1 ORM2 OSGIN1 OSM OSMR OSTN OXT OXTR PAEP PAK1 PAK2 PAK3 PAK4 PAK5 PAK6 PCSK1 PCSK2 PDCD1 PDF PDGFA PDGFB PDGFC PDGFD PDGFRA PDGFRB PDGFRL PDIA2 PDIA3 PDK1 PDYN PENK PF4 PF4V1 PGC PGF PGLYRP1 PGLYRP2 PGLYRP3 PGLYRP4 PGR PGRMC2 PI15 PI3 PIK3CA PIK3CB PIK3CD PIK3CG PIK3R1 PIK3R2 PIK3R3 PIK3R5 PLA2G2A PLAAT4 PLAU PLAUR PLCG1 PLCG2 PLSCR1 PLTP PLXNA1 PLXNA2 PLXNA3 PLXNA4 PLXNB1 PLXNB2 PLXNB3 PLXNC1 PLXND1 PMCH PML PMP2 PNOC POMC PPARA PPARD PPARG PPBP PPIA PPP3CA PPP3CB PPP3CC PPP3R1 PPP3R2 PPP4C PPY PRDX1 PRDX2 PRF1 PRKCA PRKCB PRKCG PRKCQ PRL PRLH PRLHR PRLR PROC PROCR PROK1 PROK2 PRTN3 PSMB8 PSMC1 PSMC2 PSMC3 PSMC4 PSMC5 PSMC6 PSMD1 PSMD10 PSMD11 PSMD13 PSMD14 PSMD2 PSMD3 PSMD4 PSMD5 PSMD6 PSMD7 PSMD8 PSME1 PSME2 PSME3 PSPN PTAFR PTGDR PTGDR2 PTGDS PTGER1 PTGER2 PTGER3 PTGER4 PTGFR PTGS2 PTH PTH1R PTH2 PTH2R PTHLH PTK2 PTK2B PTN PTPN11 PTPN6 PTPRC PTX3 PYY QRFP R3HDML RABEP1 RABEP2 RAC1 RAC2 RAC3 RAET1E RAET1G RAET1L RAF1 RARA RARB RARG RASGRP1 RASGRP3 RBP1 RBP2 RBP4 RBP5 RBP7 REG1A REG3G RELA RELB RETN RETNLB RFX5 RFXANK RFXAP RHOA RIGI RLN1 RLN2 RLN3 RNASE2 RNASE3 RNASE7 RNASEL ROBO1 ROBO2 ROBO3 RORA RORB RORC RSAD2 RXFP1 RXFP2 RXFP3 RXRA RXRB RXRG S100A1 S100A10 S100A11 S100A12 S100A13 S100A14 S100A16 S100A2 S100A3 S100A5 S100A6 S100A7 S100A7A S100A8 S100A9 S100B S100G S100P S100Z S1PR1 S1PR2 SAA1 SAA2 SBDS SCG2 SCGB3A1 SCT SCTR SDC1 SDC2 SDC3 SDC4 SECTM1 SEMA3A SEMA3B SEMA3C SEMA3D SEMA3E SEMA3F SEMA3G SEMA4A SEMA4B SEMA4C SEMA4D SEMA4F SEMA4G SEMA5A SEMA5B SEMA6A SEMA6B SEMA6C SEMA6D SEMA7A SEMG1 SEMG2 SERPINA3 SERPIND1 SFTPA1 SFTPA2 SFTPD SH2D1A SH2D1B SH3BP2 SHC1 SHC2 SHC3 SHC4 SKIC2 SLC10A2 SLC11A1 SLC22A17 SLC29A3 SLC40A1 SLIT1 SLIT2 SLPI SLURP1 SOCS1 SOCS3 SOD1 SORT1 SOS1 SOS2 SP1 SPAG11A SPAG11B SPINK5 SPP1 SRC SST SSTR1 SSTR2 SSTR5 STAB2 STAT1 STAT3 STC1 STC2 STING1 SYK SYTL1 TAC1 TACR1 TAFA1 TAFA2 TAFA3 TAFA4 TAFA5 TANK TAP1 TAP2 TAPBP TAPBPL TBK1 TCF7L2 TCHHL1 TEC TEK TFR2 TFRC TG TGFA TGFB1 TGFB2 TGFB3 TGFBR1 TGFBR2 TGFBR3 THBS1 THPO THRA THRB TIE1 TINAGL1 TK2 TKFC TLR1 TLR2 TLR3 TLR4 TLR7 TLR8 TMPRSS6 TMSB10 TMSB15A TMSB15B TMSB4X TMSB4Y TNC TNF TNFAIP3 TNFRSF10A TNFRSF10B TNFRSF10C TNFRSF10D TNFRSF11A TNFRSF11B TNFRSF12A TNFRSF13B TNFRSF13C TNFRSF14 TNFRSF17 TNFRSF18 TNFRSF19 TNFRSF1A TNFRSF1B TNFRSF21 TNFRSF25 TNFRSF4 TNFRSF6B TNFRSF8 TNFRSF9 TNFSF10 TNFSF11 TNFSF12 TNFSF13 TNFSF13B TNFSF14 TNFSF15 TNFSF18 TNFSF4 TNFSF8 TNFSF9 TOR2A TPM2 TPT1 TRAF3 TRH TRHR TRIM22 TRIM27 TRIM5 TRPC4AP TSHB TSHR TSLP TUBB3 TXK TXLNA TYK2 TYMP TYROBP UBR1 UBXN1 UCN UCN2 UCN3 ULBP1 ULBP2 ULBP3 UMODL1 UNC93B1 UTS2 UTS2B VAV1 VAV2 VAV3 VCAM1 VDR VEGFA VEGFB VEGFC VEGFD VGF VIM VIP VIPR1 VIPR2 VTN WFDC2 WFIKKN1 WNT5A XCL1 XCL2 XCR1 ZAP70 ZC3HAV1 ZC3HAV1L ZYX
Column: 41598_2021_89747_MOESM1_ESM.xls-Supplementary_Table_S1-Symbol
Caption: and TCGA dataset, R package “sva” was applied. A total of 1811 IRGs (Table **s1**)  Supplementary Tables

Genes (46): ACVR2A BCL10 BRD8 CACYBP CANX CBL CDC42 CDK4 CREB1 DCK EED ELAVL1 EPO GMFB GSK3B HDGF HNF4G HSPA4 ISG20L2 JAK1 KITLG LIMS1 LMBR1 LTBP1 NCK1 NDRG1 NR1D1 NR6A1 NRAS PIK3CA PIK3CB PLXNA2 PPIA PRDX1 PSMD1 PSMD10 PSMD14 PSME3 RHOA S100A10 SEMA5A SHC1 TBK1 TRPC4AP VEGFA ZC3HAV1
Column: 41598_2021_89747_MOESM1_ESM.xls-Supplementary_Table_S2-id
Caption: and TCGA dataset, R package “sva” was applied. A total of 1811 IRGs (Table **s1**)  Supplementary Tables

Paper: PMC8139963
